Paper: PMC10783605
Gene lists read by software from the paper's tables and supplementary files (Rummagene). Names were converted to human gene symbols, whatever the organism studied; row order is not kept.

Column: mmc2.xlsx-infected_vs_mock_up-gene_name
Caption: (v32), while unannotated RNAs were recovered with Scallop assembler35 (Figures 1D–1F, S2A, and S2B; **Table S1. Differential expression analysis of mRNAs (infected S+ vs. mock, infected S+ vs. bystander, and bystander vs. mock), related to Figure 1**  Table S1. Differential expression analysis of mRNAs (infected S+ vs. mock, infected S+ vs. bystander, and bystander vs. mock), related to Figure 1
Genes (722): ABCA1 ABCA10 ABCA6 ABCA9 ABL2 ABTB2 ACAN ACE2 ACHE ACSBG1 ACSBG2 ACSL5 ACSL6 ACTA1 ACTN2 ACTN3 ADAM32 ADAMTSL2 ADCY10 ADM2 ADORA2A AEBP1 AGER AGO2 AHRR AHSP AIF1 ALDH3B2 ALDH8A1 ALLC ALOX15B ALOXE3 ANGPT2 ANKRD12 ANKRD24 ANKRD33B ANKRD53 ANKRD65 ANO9 AOC3 AP3B2 APLNR APOE APOL3 APOL4 ARHGAP15 ARHGAP30 ARHGAP31 ARHGAP42 ARHGAP9 ARID4B ARID5B ARL5B ARL9 ARRDC3 ASB2 ASGR1 ASIC4 ATF3 ATG9B ATOSA ATP1B2 AVIL B3GNT5 BAALC BAZ1A BAZ2B BCL3 BDKRB1 BDKRB2 BEST4 BEX1 BHLHE41 BIRC3 BMF BMP2 BMPER BNIP5 BRAF BRSK1 BTK C11orf96 C16orf54 C1QTNF1 C2CD4B C3 C6orf58 CABP5 CASS4 CATSPERG CAVIN4 CBFA2T3 CCDC200 CCDC81 CCL2 CCL20 CCL22 CCL3L1 CCL4 CCM2L CCNL1 CCNP CCNT2 CCR4 CD200R1 CD300LB CD300LG CD4 CD6 CD7 CD79A CD83 CDH22 CDHR5 CDK5R1 CELSR3 CFAP77 CFP CHD1 CHD2 CHRNA4 CIART CILP CKM CLDN6 CLEC4E CLEC4M CLK1 CLK4 CMKLR1 CNKSR1 CNR2 CNTF CNTFR COL11A2 COL2A1 COL5A3 COL7A1 COLEC11 COX6B2 CPA2 CPEB2 CPEB3 CPNE9 CPO CRABP2 CRACDL CREB5 CREBRF CRTAC1 CRYBA2 CRYBB2 CSF1 CSF2 CSF3 CSRNP1 CTRB1 CTRB2 CX3CL1 CXCL1 CXCL2 CXCL3 CXCL8 CXCR4 CYLD CYP1A1 CYP1A2 CYP27A1 CYP2B6 CYP2C9 CYP2E1 CYTH4 DACT3 DCAF4L1 DCDC2C DCP1A DDIT3 DDR2 DEF6 DENND4A DHDH DHRS2 DHX58 DKKL1 DLGAP3 DLL4 DLX2 DNAH12 DNAH17 DNAH2 DNAH3 DNAI1 DNAJC27 DNAJC5G DNALI1 DNER DOCK4 DPF3 DRC3 DUSP10 DUSP16 DUSP8 DYRK1A EBI3 EFNA1 EFNA3 EGR1 EGR2 EGR4 ELAVL3 ELFN1 ENDOU ENO3 ENPP6 EP300 EPHA8 EPPK1 ERN1 ESRRB ETV7 EVPLL EXOC3L2 FADS6 FAM124B FAM151B FAM186B FCN3 FERMT3 FEV FGD5 FGF18 FGF20 FLCN FLRT1 FNDC3A FNIP1 FOLR2 FOSL1 FOXO1 FPR2 FRMD1 FRMD4A FRS2 FRZB FUT3 GABRR2 GAGE10 GARIN1A GARIN4 GATA6 GCGR GCM1 GCNA GDF9 GEM GIPC3 GLCCI1 GLS2 GNG7 GNLY GOLGA7B GOLGA8A GORAB GPBP1 GPR156 GPR4 GPR83 GPR84 GRIK5 GRIN2C GSG1L GUCY2C H2AC6 H2AC8 H2BC15 H2BC18 H2BC21 H2BC26 H4C5 H4C8 HBP1 HCK HCLS1 HCST HDAC5 HDAC9 HELZ HHATL HIVEP1 HIVEP2 HLA-B HLA-DRA HLF HMCN2 HP HPN HPX HS3ST3B1 HSPA6 HYCC2 ICAM1 ICAM4 ICAM5 ICOSLG IFNA2 IFNGR2 IFNL1 IGDCC3 IGSF1 IKZF3 IKZF5 IL11 IL13 IL16 IL17RE IL18RAP IL19 IL1A IL23A IL24 IL31 IL32 IL4I1 IL6 INHBA INO80D INSM2 IPCEF1 IQCN IRAK2 IRF1 IRGM IRX4 ITGA5 ITGA7 ITGA9 ITGAM ITGB8 JAG1 JMJD1C JUN KCNJ4 KCNN1 KCNQ2 KCNT2 KDF1 KDM5B KDM6A KDM6B KDM7A KIF19 KISS1 KLF10 KLF6 KLF7 KLK14 KLRC4-KLRK1 KLRK1 KMT2A KMT2C KMT2E KRTAP5-5 LAT2 LCN10 LCNL1 LDHAL6B LHX3 LOXL3 LPA LRIT3 LRRC32 LRRC4B LRRIQ4 LSMEM1 LSMEM2 LST1 LTA LTB LY6G6C LYPD3 LYST MAFF MAK MAMLD1 MAP3K1 MAST1 MAST4 MATN4 MCTP1 MED13 MIER3 MIOX MMP25 MMRN2 MOBP MPP4 MRC1 MUC17 MUC2 MXD1 MXRA8 MYBPC2 MYLK3 MYOCOS MYOZ3 MYRFL MYSM1 MYT1 N4BP2L1 N4BP3 NANOS3 NBPF10 NBPF14 NBPF19 NCAN NCF1 NECAB1 NEDD4L NEURL3 NFAT5 NFIL3 NFKB1 NFKB2 NFKBIA NFKBID NFKBIE NFKBIZ NGFR NHLH1 NID1 NKX6-2 NLGN3 NLGN4Y NLRP11 NLRP4 NLRP7 NOCT NOD2 NOS3 NOVA2 NOXO1 NPAS4 NPC1L1 NPHS1 NR1D1 NR1D2 NR4A3 NR5A1 NR6A1 NRXN2 NTN1 NTNG2 NTSR1 NUAK2 NXF3 OAS2 OCM ODAPH OLR1 OOSP4A OR2B6 OSM OTOP2 OTP OVGP1 OVOL1 OXT PDE10A PDE1B PDE2A PDE4B PDE4C PDE6G PDGFB PECAM1 PER1 PER3 PFKFB4 PGBD5 PGC PGLYRP2 PHC3 PIGA PIK3R5 PINLYP PKD2L1 PKLR PLA1A PLA2G12B PLA2G4C PLA2G6 PLAU PLEKHA4 PLEKHG2 PLK5 PNMA6E PNRC1 POMC POMK POPDC2 POU2F2 POU2F3 POU5F1 PPEF2 PPP1R15A PPP1R15B PPP1R1B PPP4R4 PPTC7 PRDM1 PRDM16 PRKCG PROX1 PRR19 PRR30 PRSS22 PTGIR PTGS2 PTH2 PTPRH PTPRN2 PTX3 PYGM PYY RAB25 RASD1 RASGRP1 RASIP1 RASL12 RASSF5 REELD1 REL RELB RESP18 REV3L RFPL4A RFPL4AL1 RFX2 RFX3 RGL2 RGPD8 RHCG RICTOR RIOK3 RIPOR3 RLF RLN3 RNASE13 RNF111 RNF112 RNF183 ROS1 RUNDC3A S100A7 SACK1G SALL1 SAMSN1 SBSN SCN11A SCT SCUBE2 SEC24A SELE SELPLG SEMA4A SEMA7A SENP7 SERPINA10 SERPINA12 SERPINA3 SERPINA5 SERPINA9 SERTAD2 SETD5 SETX SH2D3C SHD SIGLEC1 SLC12A7 SLC17A8 SLC22A1 SLC22A14 SLC26A4 SLC26A8 SLC2A5 SLC2A9 SLC5A5 SLC6A12 SLC6A13 SLC6A19 SLC6A3 SLC7A2 SLC7A8 SLCO5A1 SNCAIP SNIP1 SNX16 SNX20 SNX31 SOCS3 SOD2 SOX30 SOX9 SPACA4 SPACDR SPATC1L SPDYA SPEM3 SPI1 SPMAP2 SPON2 SSTR2 SSUH2 ST8SIA5 STAC3 STARD13 STAT5A STMN4 STX11 SUCNR1 SV2A SYCE2 SYCE3 SYNE3 SYNJ1 SYT5 TAB3 TAC3 TAGAP TANK TBX21 TCHH TCP11L2 TECTA TEKT1 TET2 TET3 TG TGIF2 TICAM1 TIGD3 TIPARP TLL2 TMEFF1 TMEM119 TMEM156 TMEM204 TMEM236 TMEM253 TMEM88 TMPRSS9 TNF TNFAIP3 TNFRSF9 TNFSF13B TNFSF14 TNNC2 TNXB TOGARAM1 TPO TRABD2A TRAF1 TRIM36 TRIML2 TSKS TSPOAP1 TTC36 TTC9B UBASH3A UBD UBL4B UBR5 UNC5B USP43 USP49 USP50 UTS2 VCAM1 VDR VPS13B WDR93 WFIKKN2 WNT1 WTAP XRN1 YOD1 ZBTB10 ZBTB11 ZBTB21 ZBTB34 ZBTB43 ZC3H12A ZC3H12C ZC3H4 ZEB2 ZFHX2 ZFP36 ZFR2 ZGLP1 ZNF267 ZNF292 ZNF34 ZNF436 ZNF460 ZNF462 ZNF474 ZNF484 ZNF543 ZNF554 ZNF555 ZNF556 ZNF596 ZNF608 ZNF641 ZNF654 ZNF709 ZNF764 ZNF77 ZNF827 ZNRF4 ZSCAN10 ZSWIM4

Column: mmc2.xlsx-infected_vs_bystander_up-gene_name
Genes (729): ABAT ABCA6 ABCA9 ABL2 ABTB2 ACAN ACE2 ACHE ACSBG1 ACSBG2 ACSL5 ACSL6 ACTA1 ACTN2 ACTN3 ADAM32 ADAMTSL2 ADCY10 ADH1C ADM2 ADORA2A ADRA2A AEBP1 AGAP5 AGER AGO2 AHRR AHSP AIF1 ALDH3B2 ALDH8A1 ALLC ALOX15B ALOXE3 ANGPT2 ANKK1 ANKRD12 ANKRD24 ANKRD33B ANKRD53 ANKRD65 ANO1 ANO9 AOC2 AOC3 AP3B2 APLNR APOE APOL3 APOL4 AQP8 ARC ARHGAP15 ARHGAP30 ARHGAP42 ARHGAP9 ARL9 ARRDC3 ASB2 ASGR1 ATF3 ATG9B ATOSA ATP1B2 ATP2A1 AVIL BAALC BAZ1A BAZ2B BCL3 BDKRB1 BDKRB2 BEST4 BEX1 BHLHE41 BIRC3 BNIP5 BRSK1 BTK C11orf96 C16orf54 C1QTNF12 C1orf162 C2CD4B C6orf58 CABP1 CABP5 CACNA1A CACNB4 CASS4 CATSPERG CAVIN4 CBFA2T3 CCDC13 CCDC81 CCL2 CCL20 CCL22 CCL27 CCL3L1 CCL4 CCM2L CCNL1 CCNP CCNT2 CCR4 CD200R1 CD22 CD300LB CD300LG CD4 CD6 CD79A CD83 CDH22 CDHR5 CDK5R1 CELSR3 CFAP251 CFAP77 CFP CHD2 CIART CILP CKM CLDN6 CLEC4A CLEC4E CLEC4M CLK1 CLK4 CMKLR1 CNKSR1 CNR2 CNTF CNTFR COL11A2 COL2A1 COL5A3 COLEC11 CPA2 CPEB2 CPEB3 CPEB4 CPNE9 CPO CRACDL CREB5 CREBRF CRYBA2 CRYBB2 CRYM CSF1 CSF3 CSRNP1 CTRB1 CTRB2 CTRC CX3CL1 CXCL2 CXCL3 CXCL8 CXCR4 CYLD CYP1A1 CYP1A2 CYP27A1 CYP2B6 CYP2C18 CYP2C9 CYP2E1 CYTH4 DACT3 DBP DCAF4L1 DCDC2C DCP1A DDIT3 DDN DDR2 DEF6 DENND4A DHDH DHRS2 DKKL1 DLGAP3 DLX2 DNAH12 DNAH17 DNAH3 DNAI1 DNAJC27 DNAJC5G DNALI1 DOC2B DOCK4 DPF3 DRC3 DUSP10 DUSP16 DUSP8 EDN2 EFNA1 EFNA3 EGR1 EGR2 EGR3 EGR4 ELAVL3 ELFN1 ENDOU ENO3 ENPP6 EPHA8 EPPK1 ESPN ESRRB ETS2 ETV7 EVPLL FADS6 FAM124B FAM151B FAM186B FAM209B FAM90A1 FBLL1 FBXW10 FCN3 FERMT3 FEV FEZ1 FGF18 FGF20 FGF8 FLCN FLRT1 FNDC3A FNIP1 FOLR2 FOSB FOSL1 FOXJ1 FOXO1 FPR2 FRMD1 FRMD4A FRS2 FRZB FUT3 GAGE10 GARIN4 GATA6 GCGR GCM1 GCNA GDF9 GEM GFRA3 GIPC3 GLS2 GNG7 GNLY GOLGA7B GOLGA8A GORAB GPBP1 GPR156 GPR4 GPR83 GPR84 GRIK5 GRIN1 GRIN2C GSG1L GUCA1B GUCY2C H2AC6 H2AC8 H2BC15 H2BC18 H2BC21 H2BC26 H2BC5 H4C5 H4C8 HAMP HCK HCLS1 HCST HDAC5 HDAC9 HELZ HHATL HIVEP1 HIVEP2 HLA-DRA HLF HMCN2 HP HPN HPX HS3ST3B1 HSPA6 HYCC2 ICAM1 ICAM3 ICAM4 ICAM5 ICOSLG IDO2 IFNA2 IFNGR2 IFNL1 IGDCC3 IGSF1 IKZF3 IL13 IL16 IL17RE IL18RAP IL19 IL1A IL23A IL24 IL31 IL32 IL34 IL4I1 IL6 INHBA INO80D INSM2 IPCEF1 IQCN IRAK2 IRF1 IRGM IRX4 ISG20 ITGA7 ITGA9 ITGAM ITGB7 ITGB8 ITPKC JMJD1C JUN KCND1 KCNJ4 KCNK7 KCNN1 KCNN2 KCNQ2 KCNQ4 KCNT2 KDF1 KDM5B KDM6A KDM6B KDM7A KIF19 KISS1 KLF6 KLK14 KLRC4-KLRK1 KLRK1 KMT2A KMT2C KMT2E KRTAP5-5 KRTAP5-8 LAT2 LCN10 LCNL1 LDHAL6B LHX3 LOXL3 LPA LRIT3 LRRC32 LRRIQ4 LSMEM1 LSMEM2 LST1 LTA LTB LY6G5C LY6G6C LYPD3 LYST MAK MAMLD1 MAP2K3 MAST1 MAST4 MATN4 MED26 MIER3 MIOX MMP25 MMRN2 MOBP MPP4 MRC1 MUC17 MUC2 MUC5AC MXD1 MXRA8 MYBPC2 MYH7B MYLK2 MYLK3 MYO15A MYOCOS MYOZ3 MYRFL N4BP2L1 N4BP3 NANOS3 NAV2 NBPF10 NBPF14 NBPF19 NCAN NCCRP1 NCF1 NECAB1 NEDD4L NEURL3 NFATC2 NFIL3 NFKB1 NFKB2 NFKBIA NFKBID NFKBIE NFKBIZ NGFR NHLH1 NIBAN1 NID1 NKX6-2 NLGN3 NLRP11 NLRP4 NOCT NOD2 NOS3 NOXO1 NPAS4 NPC1L1 NPHS1 NR1D1 NR1H4 NR4A3 NR5A1 NR6A1 NRXN2 NTN1 NTNG2 NTSR1 NXF3 OCM ODAPH OLR1 OOSP4A OR2B6 OSM OTOP2 OVGP1 OVOL1 OXT PDE10A PDE1B PDE2A PDE4B PDE4C PDE6G PECAM1 PER1 PER3 PFKFB4 PGBD5 PGC PGLYRP2 PIK3R5 PIM3 PINLYP PKD2L1 PKLR PLA1A PLA2G12B PLA2G4C PLA2G6 PLEKHA4 PLEKHG2 PLK5 PLXDC1 PNLDC1 PNMA6E POMC POMK POPDC2 POU2F2 POU2F3 POU5F1 PPEF2 PPFIA3 PPP1R15A PPP1R15B PPP1R1B PPP1R27 PPP4R4 PRDM16 PRODH2 PROX1 PRR19 PRR30 PRSS22 PSD2 PSTPIP2 PTGIR PTGS2 PTH2 PTPRH PTPRN2 PTX3 PYGM PYY RAB25 RAB33A RASD1 RASL12 RASSF5 REELD1 REL RELB REM2 RESP18 REV3L RFPL4A RFPL4AL1 RFX2 RFX3 RGL2 RGPD8 RHCG RIOK3 RIPOR3 RLF RLN3 RNASE13 RNF111 RNF112 RNF183 ROS1 RPRM RRAD RUNDC3A S100A7 SACK1E SALL1 SAMSN1 SBSN SCN11A SCN3B SCT SCUBE2 SEC24A SELE SELPLG SEMA4A SERPINA10 SERPINA12 SERPINA5 SERPINA6 SERPINA9 SERTAD2 SETD5 SETX SH2D3C SHD SIGLEC1 SIX4 SLC12A7 SLC17A8 SLC22A1 SLC22A14 SLC26A4 SLC26A8 SLC2A5 SLC2A9 SLC5A5 SLC6A12 SLC6A13 SLC6A19 SLC6A3 SLC7A2 SLC7A8 SLC8A2 SLCO5A1 SNCAIP SNIP1 SNX20 SNX31 SOD2 SOX30 SOX9 SPACA4 SPACDR SPATC1L SPDYA SPEM3 SPI1 SPIB SPMAP2 SPOCK2 SSTR2 SSUH2 ST8SIA5 STAC3 STARD13 STAT5A STMN4 STX11 SUCNR1 SYCE2 SYNE1 SYNE3 SYNJ1 SYT5 TAC3 TAGAP TANK TBX21 TCHH TCP11L2 TECTA TEF TEKT1 TET2 TET3 TG TGIF2 TIGD3 TIPARP TLL2 TLR10 TMEM119 TMEM204 TMEM236 TMEM253 TMEM88 TMPRSS9 TNF TNFAIP3 TNFRSF9 TNFSF14 TNNC2 TNXB TPO TPPP TRABD2A TRAF1 TRIM36 TRIML2 TSKS TSPOAP1 TTC36 TTC9B UBASH3A UBD UBL4B UBQLNL UNC5B USP43 USP49 USP50 UTS2 VCAM1 VDR VIL1 VPS13B VXN WDR93 WFIKKN2 WNT1 XRN1 YJU2 YOD1 ZBTB10 ZBTB17 ZBTB21 ZBTB43 ZC3H12C ZC3H4 ZEB2 ZFHX2 ZFP36 ZFR2 ZFY ZGLP1 ZHX2 ZNF274 ZNF324 ZNF335 ZNF34 ZNF425 ZNF436 ZNF462 ZNF484 ZNF543 ZNF554 ZNF555 ZNF556 ZNF57 ZNF596 ZNF608 ZNF654 ZNF709 ZNF764 ZNF77 ZNF79 ZNF827 ZNRF4 ZSCAN10 ZSWIM4

Column: mmc2.xlsx-bystander_vs_mock_up-gene_name
Genes (66): ANGPTL4 APOL1 ARHGEF4 BCL2A1 BMP6 BMPER C11orf96 C1R C1S C3 CCL2 CCL20 CDCP1 CFB CLMP COL5A1 COXFA4L3 CSF2 CXCL1 CXCL2 CXCL3 CXCL5 CXCL8 DCBLD1 DNAH17 EBI3 EFNA1 FSTL1 GLIPR1 GNG4 GREM1 HSPA6 ICAM1 IFI6 IFIT1 IL31RA IL32 IL6 IRAK2 IRF7 IRF9 ITGA2 LAMC2 LTB LTBP2 MARCHF4 MT2A MX1 NFKBIZ NKAIN4 PCDH1 PDZK1IP1 PHLDB2 PLEK2 REC8 RELB SERPINA3 SOCS3 SOD2 SPOCK1 TGM2 TMEM158 TNFAIP3 TNFSF14 TNS4 ZC3H12C

Column: mmc2.xlsx-bystander_vs_mock_down-gene_name
Genes (74): ADCY5 ADH1C AGR2 AKR1B15 ALDH3A1 AMBP ANKS4B ANXA13 AP1M2 AQP3 ARRB1 ARRB2 ASNS BAAT BCAS1 C1QTNF6 C5AR1 C8G C9orf152 CABLES1 CABYR CLDN2 CRYM CSTA CYP4F12 DBP DDC DEGS2 DOK7 EPHB3 EPHX1 FCGBP FGFR4 FXYD2 FXYD6-FXYD2 GAL3ST1 GPX2 GRIN2C GRIP2 HLA-DMA HLA-DMB HOXB13 INKA2 ISG20 ITGAL KCNK3 KIF12 KRT4 MCEE MUC5AC NCALD NECAB2 NOTCH3 NR0B1 NUPR1 OSGIN1 PHGDH PKDCC PRODH2 RAB26 RAB37 RAP1GAP RNF43 SEMA4G SERPINA6 SGK2 SLC51B SMPD1 SPDEF SRGAP3 TJP3 TLCD1 TRIM67 TRIML2

Column: mmc6.xlsx-mRNA-gene_name
Caption: S+ cells, we identified cytokines such as CXCL8/IL8 and IL32 (Figures 4A and S6A; **Table S5**)  Table S5. Known NF-κB target mRNAs, as well as predicted NF-κB target lncRNAs and unreferenced RNAs, among upregulated RNAs in S+ vs. mock cells, related to Figure 4A
Genes (175): ABCA1 ABCC6 ADORA1 ADORA2A AGER AKR1C1 AMACR AMH APOD APOE AR ARFRP1 ASPH B2M BACE1 BAX BCL2 BCL2L1 BCL2L11 BCL3 BDKRB1 BDNF BMP2 BMP4 BNIP3 BRCA2 BTK C3 CASP4 CCL2 CCL20 CCL22 CCL4 CCND1 CD274 CD38 CD40 CD44 CD83 CDK6 CFLAR CREB3 CSF1 CSF2 CSF3 CTSB CXCL1 CXCL2 CXCL3 CXCL8 CYP27B1 DIO2 DNASE1L2 EBI3 EDN1 ELF3 ERBB2 F8 FAS FCGRT FN1 FSTL3 FTH1 GCLC GCLM GNAI2 GSTP1 HIF1A HLA-B HMGN1 HMOX1 HSP90AA1 ICAM1 IGFBP2 IL11 IL13 IL1A IL23A IL32 IL6 INHBA IRF1 KCNK5 KDM6B KISS1 KITLG KRT15 LAMB2 LCN2 LGALS3 LIPG LTA LTB MDK MUC2 MYC MYLK NFKB1 NFKB2 NFKBIA NFKBIE NFKBIZ NLRP2 NOD2 NQO1 NRG1 NUAK2 OLR1 OXTR PDGFB PIGF PIK3CA PLA2G4C PLAU PLCD1 POMC PPARGC1B PRDM1 PRKACA PSMB9 PSME1 PSME2 PTEN PTGS2 PTHLH PTPN1 PTX3 PYCARD RACK1 RBBP4 REL RELB S100A4 S100A6 SAT1 SCNN1A SELE SELENOS SENP2 SERPINA3 SERPINB1 SERPINE1 SERPINE2 SH3BGRL SKP2 SLC11A2 SLC16A1 SLC3A2 SLC6A6 SOD1 SOD2 SOX9 SPI1 SPP1 ST6GAL1 STAT5A TAPBP TERT TGM2 TICAM1 TNF TNFAIP3 TNFRSF9 TNFSF13B TNFSF15 TP53 TRAF1 TWIST1 UGGT1 UPK1B UPP1 VCAM1 VIM XIAP YY1
